Source: Rummagene, which extracts columns of genes from supplementary tables. Genes are given as human symbols even where the study used another organism, and not in the table's order.

Genes (11): AKT1, BRAF, EGFR, ERBB2, FGFR2, FGFR3, HRAS, KRAS, NRAS, PIK3CA, PTEN
Column: oncotarget-06-4968-s002.xlsx-Sheet2-Supplementary_Table_S1_Primers_reaction_temperatures_and_cycles_of_PCR_amplification_for_the_16_tested_genes
Caption: and 10 with other rare histopathological types. More extensive patient data are available in **Supplementary Table S2**

Paper: PMC4467127
